Paper: PMC5342450
Gene lists read by software from the paper's tables and supplementary files (Rummagene). Names were converted to human gene symbols, whatever the organism studied; row order is not kept.

Column: oncotarget-07-55741.nxml--Genes
Caption: Meta-analysis results were considered low or medium or high reliability if the score were 2-**6**  Quality assessment of meta-analysis resultsHigh quality studiesERCC1GSTP1MDR1XPDXPGXRCC1CDAXRCC3
Genes (7): CDA, ERCC1, ERCC2, ERCC5, GSTP1, XRCC1, XRCC3

Column: oncotarget-07-55741.nxml--Gene
Caption: Meta-analysis results were considered low or medium or high reliability if the score were 2-**6**  Quality assessment of meta-analysis resultsHigh quality studiesERCC1GSTP1MDR1XPDXPGXRCC1CDAXRCC3
Genes (5): ERCC1, ERCC2, ERCC5, GSTP1, XRCC1
